Paper: PMC7281253
Source: Rummagene, which extracts columns of genes from supplementary tables. Genes are given as human symbols even where the study used another organism, and not in the table's order.

Column: metabolites-10-00184.nxml--Gene_Name
Caption: ATIC, and ADSL that had BH4 and SAM in their blocked metabolite sets (see **Table 1**)  Six genes exhibiting the highest similarity between their blocked metabolite sets and the blocked metabolite set associated with folate deficiency. JC, Jaccard coefficient; JCg, generalized Jaccard coefficient (for definition see methods)JCGARTPFASPPATPAICSADSLATIC
Genes (6): PAICS ADSL PFAS PPAT ATIC GART
